Source: Rummagene, which extracts columns of genes from supplementary tables. Genes are given as human symbols even where the study used another organism, and not in the table's order.

Genes (42): FBP1, RAMP2, CTSH, HBB, CLU, AANAT, HYAL1, CCL3, CYP4F2, HPN, MYC, TEK, HYAL2, CRIP1, GAS6, SLC22A6, ARHGEF15, MT3, GAS2L1, HLA-DRB1, AKR1C3, PPP3CB, CLEC3B, PTGIS, CRHBP, PDE2A, CD34, GGTLC2, PPM1F, CAPN3, SPG7, LILRB1, GPLD1, AQP1, NOTCH4, ATP10B, MT1G, CCND1, DPEP1, CD24, BAX, PTPRM
Column: pone.0099864.s001.xlsx-Table_S1_Input_List-Unnamed_2
Caption: in this 2004 study were mapped to current UniProtKB accession numbers (Table S1 in **File S1**)  File S1. includes Tables S1 to S9 presented in separate tabs of an Excel spreadsheet, representing the input gene product list and the output of the GO term enrichment analyses from GO-Elite and Ontologizer Enrichment tools using the 2009 and 2012 annotation and Gene Ontology datasets for the differentially expressed gene products in the Baelde 2004 study. A description tab entitled ‘Tables S2–S9 Description’, has been included, defining the output from the GO-Elite and Ontologizer GO term enrichment tools presented in Tables S2–S9. Table S1. Input protein list. Mapping of the gene product identifiers from the Baelde 2004 study to UniProtKB accession numbers. Most of the differentially expressed gene products in DN glomeruli were mapped to a UniProtKB accession number and those that could not be mapped were not annotated and are not included in the table. Table S2. GO-Elite analysis on up-regulated proteins in DN glomeruli, using the 2009 Gene Ontology and annotation sets. Results from the GO-Elite enrichment analysis tool on the up-regulated proteins from the Baelde using the Gene Ontology and Annotation files from March 2009; showing significantly enriched GO terms. The boldface terms are referred to in the manuscript text. The “Study” column shows the number of proteins in the input list with an annotation to the given term. The “Population” column shows the number of proteins in the background list with an annotation to the given term. Table S3. Ontologizer analysis on up-regulated proteins in DN glomeruli, using the 2009 Gene Ontology and annotation sets. Results from the Ontologizer enrichment analysis tool on the up-regulated proteins from the Baelde list, using the Gene Ontology and Annotation files from March 2009; showing significantly enriched GO terms. The boldface terms are referred to in the manuscript text. The “Population” column shows the number of proteins in the background list with an annotation to the given term. The “Study” column shows the number of proteins in the input list with an annotation to the given term. Table S4. GO-Elite analysis on down-regulated proteins in DN glomeruli, using the 2009 Gene Ontology and annotation sets. Results from the GO-Elite enrichment analysis tool on the down-regulated proteins from the Baelde list, using the Gene Ontology and Annotation files from March 2009; showing significantly enriched GO terms. The “Study” column shows the number of proteins in the input list with an annotation to the given term. The “Population” column shows the number of proteins in the background list with an annotation to the given term. Table S5. Ontologizer analysis on down-regulated proteins in DN glomeruli, using the 2009 Gene Ontology and annotation sets. Results from the Ontologizer enrichment analysis tool on the down-regulated proteins from the Baelde list, using the Gene Ontology and Annotation files from Ma [...]

Genes (40): STAT1, APOD, NEBL, EXPH5, PLA2R1, SULF1, DPYSL3, COL4A4, ST3GAL6, TCF21, PLCG2, SPOCK1, F2R, F3, PLSCR1, AIF1, IGFBP2, CXADR, HPGD, PTGDS, VEGFA, CDS1, MME, PTGER4, ENPEP, TYRO3, MYO1B, OAS1, PAK1, BMP2, MAGI2, ARL1, CHI3L1, TNNT2, GAS1, PTPRO, FOXC1, TUSC3, GMDS, CR1
Column: pone.0099864.s001.xlsx-Table_S1_Input_List-Unnamed_5

Paper: PMC4062467
